Gene lists read by software from the paper's tables and supplementary files (Rummagene). Names were converted to human gene symbols, whatever the organism studied; row order is not kept.

Genes (6): SOD2, GAPDH, NPPB, IL6, NPPA, SOD1
Column: Table1.DOCX-0-Gene
Caption: Click here for additional data file

Paper: PMC8602690
